Source: Rummagene, which extracts columns of genes from supplementary tables. Genes are given as human symbols even where the study used another organism, and not in the table's order.

Genes (15): TET2 SRSF2 PTPN11 TP53 RUNX1 ASXL1 NPM1 IDH1 NRAS CEBPA DNMT3A GATA2 IDH2 KIT WT1
Column: main.nxml-Table_2-Myeloid_mutations

Genes (7): ASXL1 IDH1 HR WT1 GATA2 SRSF2 NPM1
Column: main.nxml-Table_4-Characteristics

Genes (19): BLM BCOR CDKN2A ATM CEBPA BRAF CALR DDX41 ETNK1 CSF3R EP300 ELANE BTK CBL DNMT3A ASXL1 ABL1 BIRC3 DKC1
Column: mmc1.docx-0-Gene

Genes (19): GATA1 FBXW7 IKZF1 KIT JAK1 JAK3 IDH2 FLT3 IL7R HAX1 GATA3 ETV6 GATA2 EZH2 KMT2A KRAS JAK2 IDH1 GFI1
Column: mmc1.docx-0-Gene_1

Genes (19): RUNX1 PHF6 PIGA PTPN11 SETBP1 SRSF2 NOTCH1 NRAS STAG2 NF1 SRP72 RB1 SH2B3 MPL SF3B1 MYD88 NPM1 PRPF8 PLCG2
Column: mmc1.docx-0-Gene_2

Genes (18): ASNS ABCG2 ZRSR2 ALK ABCB1 TPMT ATRX U2AF1 ARID1B TET2 B2M ASXL2 ADSL TP53 TERT ANKRD26 WT1 STAT3
Column: mmc1.docx-0-Gene_3

Genes (19): BCORL1 CD79A BMP7 CCND3 BCL11B CTCF LRTM3 CEP72 BCL6 CTNNB1 CTLA4 CACNA1G CECR2 BCL2 CREBBP CPA2 CDKN1B CDA CRLF2
Column: mmc1.docx-0-Gene_4

Genes (17): CYP2C19 DOK5 EPOR PPIA ERCC1 TENT5C DIS3 CYP3A5 CYP2C8 CYP2B6 DNM2 CYP3A4 DHX15 DNAH2 DARS1 DHX30 CUX1
Column: mmc1.docx-0-Gene_5

Genes (18): GSTM1 ITPA GSTP1 IMPDH2 KDM5C FCGR3A MACF1 HLA-DRB1 KDM6A GNAS ID3 KMT2C GRIA1 GART FOXO1 KDM6B FAT1 KMT2D
Column: mmc1.docx-0-Gene_6

Genes (19): NSD2 PDGFRA PCLO PPM1D MAP2K1 PDGFRB PIK3R1 MYC MTRR MTHFR NFATC2 PAX5 NT5C2 NUMB MSH6 PNPLA3 NR3C1 MED12 NUDT15
Column: mmc1.docx-0-Gene_7

Genes (19): SPI1 PTEN SOD2 RRM1 RAD21 SMC3 SERPINE1 SMC1A SLCO1B1 RPL10 RRM2 SLCO1A2 SETD2 PRKDC SLC22A1 SOS1 PRPS1 SRCAP RRM2B
Column: mmc1.docx-0-Gene_8

Genes (14): VEGFC TRIM24 UGT1A8 STAT5B TNFRSF14 TNF USH2A SRGAP3 TNFAIP3 UGT1A1 SRGAP2 USP7 XRCC5 SRGAP1
Column: mmc1.docx-0-Gene_9

Genes (11): DNMT3A NRAS CEBPA KIT WT1 NPM1 IDH2 ASXL1 GATA2 IDH1 TET2
Column: mmc1.docx-1-Gene

Genes (15): ASXL1 DNMT3A GATA2 PTPN11 IDH1 IKZF1 TET2 WT1 BCORL1 KRAS FLT3 CBL IDH2 U2AF1 JAK2
Column: mmc1.docx-2-Gene1

Genes (13): BCOR KIT CCND3 TP53 WT1 NPM1 NRAS ASXL1 CEBPA DNMT3A FLT3 GATA2 TET2
Column: mmc1.docx-2-Gene2

Paper: PMC10846322
